Paper: PMC12902912
Gene lists read by software from the paper's tables and supplementary files (Rummagene). Names were converted to human gene symbols, whatever the organism studied; row order is not kept.

Column: AO-65-45086-s1.pdf-1-NF1
Genes (6): GNAQ, NF1, GNA11, NRAS, BRAF, KRAS

Column: AO-65-45086-s1.pdf-2-NF1
Genes (8): KRAS, HRAS, MAP2K4, MAP3K1, NF1, GNAS, BRAF, NRAS
